Paper: PMC7619307
Source: Rummagene, which extracts columns of genes from supplementary tables. Genes are given as human symbols even where the study used another organism, and not in the table's order.

Column: EMS217163-supplement-Table_S1.xlsx-Fig_1E_p115-GFP_vs_GFP-Table_S1_Mass_spectrometry_data_shown_in_volcano_plots; EMS217163-supplement-Table_S1.xlsx-Fig_1F_GFP-tail_vs_Head-GFP-Table_S1_Mass_spectrometry_data_shown_in_volcano_plots
Genes (1906): ZC3HAV1, HSPD1, MINDY3, RPL5, PA2G4, SSR1, GNL3, AIP, SF3B3, RPL24, INTS1, WDR77, EXOSC6, HNRNPA1, DNAJA3, PSMA6, HSPA8, PHB2, LRIG2, TMX2, RFC4, DSP, TMED2, CCAR2, IPO8, CSE1L, PPP2CB, PUS1, SLC5A6, ATP5F1A, ALCAM, MED20, FASTKD5, DHX15, SFXN4, CNN3, RPS10, NRAS, NCAPH, NADK, PPA2, ATP13A1, QSOX2, RRM1, CLTA, NDUFAF2, PALLD, SLC35E1, MAT2A, ROCK1, SNRPD2, MTOR, UBQLN2, CCT5, RUVBL1, HADHB, DDX17, DDX1, EARS2, SPDL1, STRAP, MAGT1, PPP4C, ALDH1B1, SMC1A, MCM6, NOP2, MTMR3, KRT6B, S100A8, RPS12, YME1L1, RBBP4, CCS, H2AC14, GAPDH, LTA4H, OSBPL8, COPE, EIF2B2, HM13, MAD2L1, PI4KA, TMED3, CDK2, PIP, INTS9, RDH14, KIF7, NDUFV2, POLD2, RPL14, GOSR1, NPTN, CAPZB, ATXN10, ADO, XRN2, AS3MT, REEP5, KIF1A, MYL12A, CNOT7, CPSF2, JAM3, RPS24, GCN1, EPB41, DDX6, ILF2, HTATSF1, ARMC6, TRMT112, HSPA4L, PSMD14, TK1, DYNLL1, CXADR, PSMA5, GOLGA2, SARS2, HECTD1, GOLM1, CEP55, RAB6B, EPB41L3, CAND2, HUWE1, STAU1, SNRNP200, HSPBP1, EIF3G, RPS13, PARK7, TLN1, OAT, CYFIP1, SCAMP3, IARS1, LSM12, LPCAT1, PRMT5, UQCRFS1, YEATS4, RALA, ELOC, AARS1, NRDC, CPSF3, PSMD7, VCP, ALDH5A1, HS2ST1, PSAT1, TXLNG, TUBGCP2, OIP5, ACSL1, DNAJC19, POLR1C, LAMTOR1, TRAP1, PBK, CCDC138, AKAP9, CHEK1, EXOSC4, PSMD4, STIM1, SNX1, SRM, SCCPDH, EPHB4, KCTD12, NAP1L1, B3GALT6, RTN1, CYB5A, MRPL38, PGLS, WASF1, PPM1G, RPLP1, MARS2, TMEM9, NELFB, ERH, COQ8A, DHX30, PLXNA1, NAPA, SERPINH1, STIP1, PDCD6, AGL, PIBF1, LRPPRC, SLC25A6, RPS26, DYNC1LI1, ZNRD2, RAB18, GRPEL1, HMOX1, CBR1, ALKBH4, PSMD9, RPL9, NUP155, AP2A1, ALDH1L2, ALDOA, ATP1B1, DPM3, CPPED1, CLTC, PSMD13, SEC23A, KIF5B, SEC13, ARL1, NNT, NAA15, THOC2, ATP5PO, CSRP2, AKAP1, KARS1, PTK7, USP15, CNOT11, TOR3A, ATP2C1, CTNNB1, CAPN2, DPYSL5, TPP1, RPL4, TBL1XR1, NUBP1, PHKA1, PRPF6, RAB1B, RRBP1, CTTN, RPL18, PRMT1, ANKRD46, RBM28, AAMDC, NDRG3, RPS3, CD47, ATP1A1, ILKAP, ACP6, TTLL12, ACTG1, FAM20B, BLZF1, ACTL6A, TUBB, MCM2, ANP32A, IPO5, CHORDC1, TARS1, LAMC1, MVD, CDK5RAP3, SEL1L, FAM241B, AMOT, HPRT1, DCK, PTGES2, ECPAS, APP, ARCN1, MTHFD1, CHMP6, AMPD2, UFL1, HSD17B11, FNDC3A, MRPL14, STX5, PKM, VTI1B, EEF1D, ISYNA1, CLINT1, COPS4, SLC25A22, M6PR, ADSL, DHRS7, SRPRB, ERGIC2, GLUD1, YWHAZ, YWHAB, DIS3, MRPL18, GLB1, RAB23, PCBP1, ABHD10, LMNB2, AGPS, XPO1, SORT1, SNX2, RPL22, TECR, ALDH2, USO1, PRPS1, HMMR, NDUFAF4, XPO5, FUT8, ORMDL1, NCSTN, RPL34, NUP205, BIRC6, ACLY, PODXL, LRRFIP1, MSN, UBE2J1, CCDC14, EPRS1, PRXL2A, H2BC13, PIGT, NAXE, MRPL39, CD320, MANF, SSR3, SPCS3, ATP5MG, NASP, COMT, VPS11, RPS16, ERO1A, CCT2, FAR1, PSMD1, CA2, ACP2, RPL36A, EIF3B, RNH1, DNAJC10, ABCD3, YIF1A, MAPRE1, PFAS, GALNT7, OGDH, PRPF4, UMPS, MPP2, HDAC6, SLK, GMPS, RPN2, DHX36, EIF4G2, ASPH, EMC1, TPM4, NME2, DYNC1I2, PSMD6, ARPC4, PCYT1A, ATP6AP1, AGK, TOR1A, NUP160, TMEM230, COA3, GTF3C3, NUP107, LAS1L, EIF3E, GLCE, UFSP2, GCLM, VAPB, CHCHD3, MAGED1, LPCAT2, PELP1, COX4I1, SRSF3, DENR, CLPB, MMAB, GSTP1, SKIC8, FLNB, SPTLC1, PPP2R2A, NDUFA12, SDCBP, PITRM1, PDHA1, TSC2, GANAB, MAEA, GPHN, PRMT2IP, ITPA, ATP6V0D1, CETN3, NUP210, B4GAT1, SLC35B2, NME3, TMUB1, BAX, SRP14, RPL22L1, SLC1A5, PPOX, CERS2, IGSF8, SLC25A12, N4BP1, GORASP1, BZW2, PSMC4, RPL11, RFC2, ANXA11, PSMD11, POLA1, NOMO2, PHGDH, WDR81, HDAC8, RAB7A, CSTPP1, EFTUD2, NDUFA8, EIF4E, PSMB2, PISD, EMC2, RPL6, ETFB, FLNA, SUCLA2, CEP72, EPS15L1, HAT1, EZR, B2M, SF3B1, RPS23, PMPCB, HNRNPUL1, HSPA6, PFDN1, ADPGK, GET4, VPS28, CFL1, FBXO22, RAB10, UGGT1, MIS18A, PITHD1, MORC3, PCNT, PDK3, UQCRC1, LNPEP, DAD1, GOLGA4, PLOD3, SLC25A13, RIPK1, HDAC1, SRPRA, LRRC47, CUL5, SLC25A5, ACSF3, MTX1, LYZ, THOP1, HDGF, VAT1, MPP1, GEMIN4, SLC27A2, BCL2L13, TMED9, ASAH1, CD81, SLC25A1, TRAPPC3, L2HGDH, RHOG, TMEM70, COPA, CPD, VIM, RPS4X, ZC3HAV1L, PDIA3, ARF4, TUBB4A, FUBP1, MIF, HAUS6, CPT2, SAMHD1, DNAJA2, SEC11A, CALR, FABP5, USE1, ARPC3, MCM7, POLR2B, GNAS, SLC25A11, BTAF1, STRN4, STAT1, GALK1, TMCO1, BNIP1, MRPS23, CISD2, NUBP2, GNB2, ATP6V1B2, EXTL2, DNAJB11, DNAJC2, BSG, RARS1, LCLAT1, LIN7C, CTNNA1, RETSAT, PRKAR2A, TIPRL, HARS1, AP1M1, RPS28, HSPA9, PRKDC, EIF2S3, HNRNPU, KDM1A, ETFA, FKRP, RIPK2, TARBP1, GORASP2, CKB, PSMC3, BAG5, HSPE1, PRKCSH, COPZ1, SDHB, PRAF2, STMN2, SFXN1, SLC25A24, MRPS17, RANBP3, VMA21, TSN, ITPK1, MAGED2, TSPAN6, USP9X, ANKLE2, VPS16, ALDOC, ARFGAP1, ERGIC3, RAB3D, H1-2, UBE4A, CAPRIN1, ACBD3, NUP88, P3H1, RCN2, DBNL, COG2, NEURL4, PFN2, GRB2, ATP6V1C1, PDIA4, NOTCH2, LMAN1, HGH1, VPS35, AIMP1, TRIM28, UPF1, SCRIB, QKI, GYS1, CIP2A, SMARCA4, OGT, NDUFS7, ERLEC1, SNX4, ATP1B3, LARP1, NUP133, AUP1, PSMC2, MAD1L1, BUB1B, VDAC3, VBP1, DIAPH1, PRKAR2B, MRPL12, VARS1, YWHAH, ARL8B, MIEF1, POMK, CD2AP, LYPLA1, LRRC40, LCN1, PCMT1, MPZL1, VKORC1L1, TUBA1C, ADAM15, ATP5F1B, SEC24C, DCAKD, CCNJ, LDHA, GNB1, ATP5ME, PBDC1, RPL28, SLC16A1, RAB5A, HCCS, KHDRBS1, MRPS26, COG4, CPNE3, GOT2, TRIM27, PSME3, EIF2B4, CALD1, GEMIN5, VPS37A, HNRNPD, HAGH, RHOB, SRP54, KHSRP, ARFIP2, SEC23B, MCM3, RPL13A, GLUL, LAMP2, PPP2R1A, NPEPPS, CHPF2, EEF1E1, PTPN1, COQ8B, HNRNPL, RBMX, TIMMDC1, TOMM20, LSS, MED17, RPL21, MCMBP, G3BP1, TXNDC15, IRS4, RECQL, CEP95, OTUB1, BRAT1, ADGRL2, ENAH, PSMC1, TIMM23, TOMM40, CCDC61, CYCS, RANBP10, PGRMC1, SHMT1, CNOT9, RAB32, CEP20, PSMB3, GPI, MGAT1, KLC2, F11R, METTL2B, BCAT1, RANGAP1, MTPN, STT3A, ANKHD1, DDX20, CDIPT, HADH, EMC8, GBA1, GLRX5, TKT, CDK5, SYNGR2, MRPS18B, MAVS, RPS17, TCOF1, GOLGB1, NDUFS8, NTPCR, ACADM, WDR45, CLPTM1, NDUFA5, CS, PDXDC1, PPP2R1B, PLD3, HDLBP, TUBB4B, HLA-C, PSMB7, MYH9, RNF40, RER1, RDH11, CCDC6, COQ3, TUFM, CACYBP, SEC24B, APRT, ELOB, SYNGR1, PPP6R1, UQCRB, CEP120, VPS18, ATP5MF, VDAC2, EMC3, RCC1, UBA6, HSDL1, TRIM33, FANCI, SLC12A2, ECHS1, MGAT2, PPME1, TRIM65, SNU13, RBM4, XPO6, RPL7, GOLIM4, RSAD1, LETM1, HNRNPM, RPL38, DOCK7, MRPL48, UBR2, ABCB7, CCT7, NEDD1, PTPRF, OSBP, PDCD5, VPS45, WDR26, LAMP1, NEK9, MRPL19, THNSL1, MYBBP1A, SLC3A2, ACADVL, RTCA, PRKACA, LANCL2, SCLT1, POLDIP2, MOCS1, LMNA, BCR, SUB1, TM9SF2, PAICS, DARS1, CKMT1A, SRP72, RPS27, NCAPG, ALAS1, TRMT1, SNRPB2, SRP19, DCTPP1, PRIM2, TM9SF4, GLG1, GNB1L, ATAD3A, IMPDH2, NSUN2, GAA, TBCB, PREB, TTC4, COG1, RPL15, SNAPIN, HSPA4, TDRKH, NUDT10, DNAJA1, CPVL, UCK2, NECTIN2, UBAP2L, TUBA1B, MIB1, USP24, GALNT2, SERBP1, PSMD8, PRPF19, LDHB, CTPS1, SEC22A, KRT18, TOMM70, GSR, CNBP, NDUFS2, PSMA4, HMOX2, SCO1, PYCR2, SEC63, CHMP1A, RCN1, SET, COX5A, COPG2, GLOD4, EBP, APIP, GHDC, CROCC, DDRGK1, ALG5, VPS13C, DPM1, G6PD, AIFM1, PABPC1, OGA, PRPF3, SYNJ2BP, TMEM106B, TALDO1, GRWD1, CDK5RAP2, CCT8, PRIM1, CTSA, COLGALT1, TBC1D15, NDUFB10, RPL17, BAG6, FLAD1, SEC61A1, MYL6, EGFR, HACD3, BCAP31, ALDH16A1, PGRMC2, TXNDC5, PCBP2, CAP1, DCAF7, CSDE1, NELFCD, DCTN5, TAGLN2, TAMM41, PSMA3, PLCG1, PSME2, RFC1, BCS1L, NUDT5, IPO9, NACC1, CCT4, DHCR24, ARL15, DNM2, ADA, RPS7, IMMT, SAR1A, PGP, HNRNPF, SFT2D3, RPS6, KPNA2, KRTCAP2, GPD2, CYFIP2, EFNB1, SEC22B, FH, SRP68, NUDC, EIF2S2, TRIP11, GABPA, GLRX3, AK2, ERP44, APMAP, RTCB, PSMC5, PSMA2, SACK1H, RUVBL2, HAUS4, WNK1, MRPS16, TTC1, IMPDH1, FUS, LGALS3BP, PDHB, PPFIA1, CDC37, STX7, ATP2A2, PAM16, GART, TBL2, SEC62, DNAJB12, NUP93, DDX3X, HSPA1B, RANBP1, CSNK1A1, PSMD2, TEX264, TMX3, RPL30, SMARCA5, ATP5PD, HSD17B10, PARP1, DHODH, COASY, ELP3, RPL32, UCKL1, UBL4A, BZW1, RELA, SHTN1, USP5, SCFD1, WWOX, ESYT2, TXNDC12, SGPL1, NUP54, SCARB2, SEC61B, ANXA2, IGF2BP3, RAB6A, NFU1, AIMP2, CACHD1, EIF3C, SNAP29, PRDX1, HMGCL, LAMB1, HDHD3, CDKAL1, LMF2, GGCT, GOLGA3, LRRC59, PSMB1, RANBP9, STX17, ACAD9, MAN1B1, PEX14, GNPAT, STXBP3, RPS8, SPTBN1, TRMT10C, ASNS, ATP5F1C, EXOC7, RAB12, ACSL4, FAM162A, DHX9, DNAJC7, CSK, DYNC2H1, PRDX4, EIF4A1, PEBP1, AFG3L2, CUL4B, PDHX, RPS9, TRIM4, GLO1, TRIP13, RAB2A, RAB9A, MRPS25, ACTR2, FEN1, NDUFB9, ARF1, RAB5B, CELF1, ETFDH, MTX2, CEP290, DAP3, CIAO1, ABHD12, MRPS34, CISD1, CLPX, KPNA1, MSH2, NCDN, TBC1D4, PTPMT1, FASN, NDUFA13, PHKB, TCERG1, DSG2, CUL3, NUMA1, PRPF8, TMEM43, COPS5, GRSF1, TXNDC17, HSCB, MVB12A, BICD2, ST13, RPL23A, EIF3A, RNF126, RABGGTB, MKLN1, GPS1, CYC1, ACAT1, IDE, TM9SF3, MAP4, MRPS9, SHMT2, SEC16A, SNRPD3, UTRN, GOPC, GLDC, HNRNPH1, ACTR1A, SMARCC2, RPL36, ITGA6, GPN1, COX5B, ATP5F1D, SIGMAR1, ARHGDIA, DNPEP, PCNA, TOMM22, PPP4R3A, VAMP7, CEP250, RPL31, LMAN2, PSMA1, SEC31A, ANXA5, ARPC2, CCT3, RHOT2, AKAP12, PDCD2L, CYB5R1, GAPVD1, UBE2N, MDH1, SKP1, FLII, PRDX5, ADRM1, MPDU1, PSMA7, NUP43, ATP5PF, WARS1, CUX1, TARDBP, GLMN, TXLNA, EDC3, FKBP4, OLA1, PTRH2, CEP170, SLC7A1, TPP2, STX8, CYP20A1, GORAB, PPP6C, OCIAD1, HYOU1, NAMPT, RCOR1, MAN2A1, ATP6AP2, BTBD6, LEMD3, RPIA, SRP9, HAX1, HNRNPR, SLC25A3, ODR4, GFPT1, KNTC1, RPAP2, PCM1, LONP1, MOGS, COPB2, ADAM9, HCFC1, BPNT2, GSTM3, FDPS, CLCC1, WDFY1, ERLIN1, COQ9, EDC4, CXorf38, PDIA6, CKAP5, OXA1L, CAND1, MOB4, SPART, UCHL1, FAF2, AGTRAP, KIAA0753, TOR1AIP2, TMEM192, PABPC4, AAMP, NUP35, UBE2M, PELO, CEP131, MCCC2, EIF3M, TNPO1, RAB5C, KCTD6, ELP2, MCCC1, NACA, PPP1CA, ALDH18A1, C1QBP, HNRNPC, FANCD2, RFC5, TPD52L2, GET3, CAMK2D, CYB5B, ZC3HC1, PIGS, CEP350, MTDH, CHD4, BYSL, STX18, SURF4, CHP1, PRMT3, RPS2, RPL8, OGFR, PPIB, CLIC1, ATP6V1H, ZW10, RNPEP, EIF2B3, DECR2, LDLR, GRIPAP1, LAP3, PEF1, RAC1, RPS18, NSDHL, RPL10, RPN1, PSME1, SSX2IP, MRPL49, PPP6R3, PRKAA2, FLYWCH2, CIAPIN1, MARCKSL1, EEF1B2, TARS2, CLUH, RHOA, YBX1, ENPP1, OPA1, SH3GL1, KEAP1, MED4, FDFT1, BPNT1, PSMB5, PAPSS1, GBF1, GAK, TBC1D31, CYB5R3, RAB39B, AP3B1, BUB3, GLT8D1, NUP85, RPL26, CLASP1, DARS2, HSD17B4, TUBGCP3, SDR39U1, NUB1, YIF1B, SEC24A, PM20D2, LMAN2L, ALDH7A1, GOLGA5, MLEC, WDR5, DUT, RAN, KIAA2013, ILF3, CTSD, SPTLC2, RPS19, CKAP4, TMED4, SDK2, CASP14, TCP1, ATL2, NCLN, CEP68, CIAO3, ABI1, SART3, RPS27A, NUP98, PCYOX1, IDH3A, GGA2, RPL3, RAP1B, PFDN5, SERPINB1, SDHA, OSTC, RPL12, RPS15A, DIABLO, SMC3, INPPL1, ACTR3, TIMM44, PTGFRN, GPX8, DNAJC9, GSPT1, ZMPSTE24, PRPSAP2, RPLP0, NAE1, PGM1, MDH2, PRDX2, HSPA14, RPL10A, MRPS27, ISOC2, CANT1, MRE11, YWHAQ, TSG101, NDUFS3, CNOT1, NDUFA10, NIPSNAP1, HSDL2, CAT, NDUFA2, HSD17B12, SLC27A4, UBR5, MAGOHB, ATP5PB, ANK3, PKN2, ACO2, HERC2, MIA3, SNRPN, SUPT16H, EIF4A3, FHL1, UBE2D3, PUM1, LARS1, SLC25A10, COX17, CTNND1, RPL13, KIF11, PIGG, SIAH1, HK1, NCBP1, HOOK1, SCARB1, EMD, RPAP3, BTBD3, MSH6, HINT3, CTH, HNRNPK, RPS25, BOLA2, CNOT12, HSPH1, TPGS1, CSNK1E, DRG1, VCL, PDK1, RPLP2, PDF, PML, CTPS2, PHB1, RABL3, PYGL, ARMC8, PSMD12, CDK9, ELMOD2, CUL2, DDX5, MRI1, NAP1L4, RPS5, IBA57, PHKG2, TOR1AIP1, RPS20, RAB2B, RAB1A, NDC80, BET1L, HSPA13, ATP2B1, VPS4A, TUBA1A, PSMB6, RPL18A, PITPNB, AP1S1, GDI2, TMEM65, IQGAP1, SLC30A5, TUBG1, ISCA2, COPB1, DYNC1H1, IKBIP, GALNT1, ITGB1, USP7, NFKB2, AASS, GMDS, USP10, AARS2, OFD1, IAH1, TXNL1, POLR2E, SCAMP2, TMEM33, C8orf33, RAB21, FECH, SPTAN1, TIMM29, DCTN2, MCAM, EPHB2, MRPS2, GFM1, PLS3, RAB24, GRPEL2, HLA-B, P4HB, CANX, DLD, RANBP2, MRPL45, CPOX, CADM1, PXMP2, TMED10, XRCC6, MCM4, NUCLEOLIN, NT5DC2, RTRAF, PRKAG1, MDN1, WASHC2C, SH3GLB2, NCKAP1, EEF1G, PPAT, EIF3H, TMX1, EP300, CARM1, MXRA7, PGD, SYMPK, CSTF2, PPT1, SH3GLB1, SF3B2, UBE3A, CCDC47, CBX3, YWHAG, SUGT1, MCM5, VDAC1, HSPB1, SGTA, PLIN3, PTCD3, VAMP3, STRN, ELP1, PDCD6IP, ESYT1, IGF2R, EPHX1, MTREX, TM9SF1, SACM1L, DNAJC1, DICER1, LBR, ACTN4, SMC2, IGF2BP1, EIF3L, DDX39B, SLC39A14, TFG, TMT1A, PANK4, ANP32B, CTBP1, ZFPL1, SDF2L1, ABHD6, TRIM32, TXN, MYH10, TMLHE, TRAPPC4, PDE12, HNRNPDL, ERLIN2, PSMD10, EEF2, SNX30, HNRNPUL2, COPG1, UBIAD1, EEF1A1, FKBP8, EIF3I, RAD23B, CBS, AP1B1, TLE3, GIGYF2, SPCS2, SLMAP, RPL23, SF3A1, IPO11, ADAR, EI24, XRCC5, MTHFD1L, PI4K2A, SMC4, HAUS1, ALDH9A1, XPO7, RAB3GAP2, PLOD1, EIF2B5, RPL27A, ATP6V1A, XPOT, TPR, MAT2B, MT-CO2, CRKL, VPS37B, TMED5, DHRS7B, GEMIN2, MRPL22, GLB1L2, FARSA, PPP2R5C, LANCL1, PRKAR1A, ATL3, NSF, ATP2B4, RNF20, ADSS2, VAPA, NKRF, ECE1, ISOC1, POLR2C, ARL8A, CCT6A, RARS2, KDM3B, ERGIC1, EEA1, INF2, B3GAT3, CAPZA1, HDHD5, GSTM2, TMF1, SCPEP1, TPI1, ZDHHC17, RAVER1, VAC14, MMGT1, EXOC5, CHERP, WASF2, NBAS, RPS21, SSB, EXOSC9, MRPL37, NME1, EXT2, LMNB1, TMEM109, FN3KRP, PRDX6, MTCH2, DIPK2A, NCAPD2, DNAJB1, HSPA5, AFG2A, UBQLN1, RCC2, ACSL3, RNF114, RBM26, SMAP1, PGAM1, ITGA2, TMED7, TUBB2B, HSP90AA1, DPYSL2, RDH13, MRPL13, PGAM5, FAM3C, RPS14, SNX5, JUP, YWHAE, DYNC1LI2, TFAM, NDUFAF3, CENPM, EBNA1BP2, ACACA, YRDC, DDX21, HADHA, NADK2, CYP51A1, ATP6V0A2, NARF, CDK1, YIPF4, PEPD, GSDMA, ATP7A, H4C1, TMPO, RBBP7, AHSA1, HNRNPA2B1, TFRC, STX4, MIA2, SYAP1, TPD52, BAG2, HSP90B1, KPNB1, DCUN1D5, TUBB6, UCHL5, KIF2C, HSP90AB1, NDUFS1, CAD, YARS1, CAPNS1, GTF3C5, TNIP1, TIMM21, HLA-A, RPL19, CAPZA2, ATAD3B, EIF3D, UBXN4, GCC2, FARSB, RPS11, RPL27, TIMM50, STAT3, IDH3B, MRPL24, DDOST, RFC3, SNAP23, PMPCA, DLST, RAB14, ABI2, HDAC10, INO80C, CAPN1, NUP214, DHCR7, HEATR1, PSMD3, COQ5, EIF2S1, STK26, ENO1, PDS5A, TP53, NPM1, MATR3, NT5C3A, TRIP12, TAB1, EIF4G1, UNC45A, AKAP8L, RPL35A, SKIC3, RAB8A, ARL6IP5, PUF60, TGOLN2, ATG4B, SERPINB3, OSBPL11, SCAMP1, DFFA, GTF3C2, PSMC6, SMN1, ATIC, RPS3A, STOML2, PTGES3, TMED1, DYNLL2, PPIA, RAB13, DLAT, UQCRC2, ATP5MK, EMC7, GNAQ, STX12, ATG9A, DCTN1, SEC23IP, HEATR3, WRNIP1, FASTKD4, TELO2, H3C15, BRI3BP, UBR4, MRPS22, EIF5, MARCKS, RRM2, UBE2O, RPL7A, ATXN2L, AHCY, PYCR1, RAB11B, EMC4, MRPL11, GDPD1, UPP1, PTBP1, UBA1, EIF6, PRDX3, STT3B, PGM3, PTER, SSR4, COPS3, GALNT16, PSMB4, CARS1, CNP, SND1, VKORC1, ACTR5, RAD50, RPSA, RTN4, MON2, DSTN, EFHD2, PLPBP, PDE4DIP, UBE2C, KTN1, PPA1, PTPN11, ARMCX3, GRHPR, HK2, MTAP, PLSCR1, SSBP1, RACK1, MTA2, POR, AAAS, IPO7, CMBL, DNAJB6, GCLC, DNAAF5, IPO4, EIF3F, SIN3A, LCMT1, RFT1, ALDH3A2, RAB4A, UBLCP1, EIF5A, PFDN2, DCD, CDC50A, IRAK1, SLC7A5, INPP4A, ELAVL1, PON2, LSR, QPCTL, NUP153, PRKACB, GNAI3, STX10, STRN3, PGK1, NLRX1, NDUFV1, APOO, GTF2I, CSTB, PMF1, TRABD, DDB1, MRPL44, ASMTL, DERA, CASK, TNPO3, SNRPA1, YTHDF2
